Paper: PMC2481391 (part 1 of 2)
Gene lists read by software from the paper's tables and supplementary files (Rummagene). Names were converted to human gene symbols, whatever the organism studied; row order is not kept.

Column: pone.0002803.s001.xls-poly_A_--Unnamed_13
Caption: human genome reference sequences (HG18) and were used for the following analyses (Table 1, **Table S1**)  Sequences(4.75 MB XLS)  Click here for additional data file
Genes (951): ACACA, RCC1, EIF4A1, ELOVL5, CUL5, XPR1, MMRN2, HACD2, TRMT10C, BRWD1, CPNE3, TSGA13, ZNF620, LIN9, FARP2, DYNC1H1, SMG1, COX7C, ITGB3BP, RBMX, TRIM9, PTDSS2, PSMD14, MKLN1, ERG, NOL7, MATR3, CTSK, CELSR1, COPZ1, RAB23, EIF3J, ESRP1, CMTM1, C4BPB, YTHDF1, TRIO, ZNF536, LPP, TASP1, MAGI2, ZBTB33, GUCY1A2, GNA13, VPS13C, SLC25A32, HSPD1, NGEF, TRRAP, MAP2K3, NUCLEOLIN, PRKD3, C14orf93, NUP43, TBC1D12, NDUFC2, PPP1CC, FBXL6, CLTC, TULP4, CHST11, IP6K1, ZNF280C, ZFHX3, LRBA, SLC7A5, USF3, CREM, PRRX2, DDR2, TOP2A, ST7, USP12, QKI, PCSK7, CWC27, JAK1, STK17A, DTX3L, ADARB1, SH3RF1, RPS6KA3, DLGAP1, SAE1, MOCOS, KLHL24, STRN, PRLR, EBF1, ZXDB, SDHC, ADK, TPD52, MMS19, WNK1, PIAS4, HYCC1, SF3B1, TMEM39A, ARF1, ARHGAP26, GAB2, SP1, TMCO6, ITGA9, AEBP2, EPB41, TAB3, REV1, NUSAP1, ABLIM1, RO60, CAPRIN1, THAP4, CELF1, LAPTM4B, OSBPL11, PPP4R1, LTN1, E4F1, CABIN1, ZBTB11, POLR3B, PDE4B, AP1B1, FGD4, NLN, PKN2, MSX1, RANBP9, NUDCD3, ANAPC1, CPA6, BCORL1, FBXO7, EIF3A, PSME3IP1, TARBP1, PSMD2, UTP25, LGR4, ZNF398, PTPRC, PYM1, DEGS1, RHBG, ADAMTS14, MRPL35, PIP4K2A, MTO1, S100A11, BAIAP2L1, RFWD3, FARP1, AGPAT5, DEAF1, ZC3HAV1, CDKL5, FGD5, CBL, NRBF2, RICTOR, SLC9D1, VCPIP1, EPG5, UBE2H, ETF1, UTP15, ATP5PF, TLL1, CHD1L, ADARB2, CNNM2, C7, WASHC4, MYOF, CSDE1, ACBD6, ADGRG2, ZNF451, ITGB5, CCP110, NBPF8, MYO6, NDUFAF7, MFSD12, PIP5K1A, MORF4L2, LNPK, HMMR, GALNT14, PTEN, CTBS, PICALM, DPH6, YAP1, CARD10, PDE8B, POGZ, CAMKMT, RPA1, SLC44A5, SUPV3L1, NFIB, COL12A1, ARID1B, RP2, KDM6A, CHCHD7, CRIM1, OPCML, EPB41L5, NEBL, CNOT4, LAMTOR2, IPO11, ANKEF1, LAT2, STAU1, TES, CLDN12, SH3PXD2A, GNG12, PLK2, RANBP17, NR4A3, TEAD1, UBE3A, RALGAPA1, GRM5, PI4KA, SPAST, GPBP1L1, ENTPD7, PSMB1, ZMYM2, FGD1, DCAF10, LAMA5, KIAA0930, WASHC5, SCAMP4, PDE10A, PSME2, NXNL2, ARSG, ZNF519, SGCG, OBI1, TTYH2, CHCHD5, UTP4, TMEM67, CHD9, CTNNA1, PUM1, SLC16A3, BSPRY, AKAP11, FAM3A, NUP155, PUS7, AUTS2, ZBTB10, ARPC1B, MRPS16, PPP1R10, EIF4ENIF1, MBNL2, ATP6V0A2, BBX, SMAD2, GLCE, GCNT2, SAMD4A, RB1CC1, CORO1C, FHIT, UBA3, LRPPRC, RPL7A, HTR1E, PLEKHA8, KIF11, BMPR1A, ARID2, JARID2, KIAA1958, PPFIA1, WDR35, IL18, UQCRC1, OTUD3, BCLAF1, PDZD8, ZNF641, ASAP1, KMT2A, MATCAP2, OXCT1, ASIC2, NUF2, U2AF1, ZMYM4, SLC16A1, TEX14, RAB12, BNC2, ALDH18A1, SCN8A, NUP205, MDM4, ESYT3, WDR19, TRIT1, UNK, SNRPD1, CFDP1, PPP4R3B, SLC38A2, PREP, TCERG1, TPST1, UBA1, AUH, CASP7, NF1, RAD51AP1, PROSER1, CERK, UVRAG, TRIP12, ARL13B, MYT1L, SPRED1, TFRC, PHKB, NDUFS6, CEMIP2, DTNBP1, UBE4B, PPP1R15B, CLTCL1, CDC42SE2, ZZEF1, TMEM106B, CPSF3, VGLL3, RAB14, B3GALNT2, UBP1, IDH3A, NEGR1, TAF5L, PC, MTUS1, EIF4A2, PON2, CHCHD4, TTLL11, RAB8B, MAT2A, REV3L, PTP4A1, RUNDC1, TBL1XR1, ESYT2, SENP6, OSBPL3, FAM13A, DHX32, UBE4A, MTCL1, COP1, CDC42BPB, EIF2A, DHFR, ESRP2, CCSER2, ARHGAP19, SORT1, PHGDH, ZDHHC2, DCUN1D2, E2F7, BAZ1B, TANC1, TMEM60, SCP2, THSD4, DIP2B, STAM, PPM1A, WDFY3, SACS, ACTR2, ULK1, MYH10, E2F8, UTP14A, COPS3, SPAG1, VAV3, GHITM, INTS9, TMEM63A, STX5, URB2, GNB1L, TSEN2, MAML1, MYO16, CDS2, IMPDH2, TULP3, RMI1, PCNX2, LMO4, RACK1, L3MBTL4, PDE3A, DAGLA, ACAT1, AHCYL1, SKP1, MCTP2, ERLIN1, C1orf87, TMEM132A, PARL, CSE1L, KHSRP, POU6F2, PSIP1, VEZF1, MAML2, PAPSS2, TRIM24, SH2B3, DNM1L, UBASH3B, PTCD2, NAA15, GSK3B, NR2C1, ACVR2A, ZNF664, BLTP2, ZZZ3, DHX16, ENAH, ROR2, ENTPD4, IQCH, COBL, TMEM107, INTS7, PABPC1, TSPAN7, NVL, RPL10, RTKN2, SLC38A1, SUB1, CLASP1, FXR1, PRTG, MTARC1, ACBD5, OSBPL8, ERRFI1, TRMT13, CD59, USP10, CRKL, AFF1, DRC8, RALGAPB, UBE2G1, NIPBL, TNPO1, PRKAR2A, RIMS4, PRR11, AP2B1, IQGAP3, TGFBR3, NDUFAF2, KIF5C, CNPY3, LIPI, SSX2IP, WDFY2, GALNT16, OSBPL10, ABCC1, GFPT1, TRAPPC9, MCMBP, PCSK9, EXT1, PLOD3, FANCL, ECT2, NRAS, ATR, MCM4, DSEL, CDKAL1, CLBA1, ADAMTSL3, MSL2, CREB3L2, RINT1, PALM2AKAP2, POLR1F, SERP1, RNMT, PNPT1, CBFA2T2, AFF4, SSH1, KLHL42, NASP, LRRC8D, CEBPZ, ADCY5, TNPO3, RUNX2, PPP1R3C, CA10, APBA3, ATP5F1D, AIRIM, TBC1D4, TP63, CTC1, CENPN, SLC30A7, SV2C, IGFBP7, PRKAR1A, XPOT, KCNK4, CDA, RBL2, TOP3A, UACA, NIN, PCSK5, TMEM87B, ARHGAP21, PGGT1B, TPD52L1, MINDY3, ITPRIP, ARL5B, UBE2A, ERGIC1, SELENOI, ZWILCH, ACTR3, NR3C1, ASS1, JPH1, ANO6, NMNAT2, CGAS, ZC3H11A, NUFIP2, COG5, LDHA, EXOC4, KAT6A, TARS1, CACNB2, ZNF76, UBR5, SLC43A2, TUBE1, NFAT5, FXN, SDHAF3, LAMA1, BIRC6, ZNF250, KLF10, PRKACA, BCAR3, PPA1, USP25, JMJD1C, ZMYM1, ANO2, AGO2, FNBP1L, SRD5A1, XPO7, RAB5IF, MSRB3, GRIN2D, CDC34, ZEB2, ZC3H13, ZNF215, TXNDC5, GADD45A, ABCD1, CEP57, ANKS1B, CTPS2, PCDH9, SKIC3, SLC3A1, AARSD1, PHACTR1, RAB5B, CHD7, FOSL2, UBR4, STK35, BIRC2, NFIA, COL4A3, SNX27, CPS1, PIGN, CUL4B, SF3B3, LRATD2, NUDCD1, KCTD20, MYO10, VANGL1, ODC1, RBFOX2, LIFR, KRT7, LDHB, ADAMTSL1, MTCH2, SH3D19, GNB4, MLLT6, ELOVL1, TBC1D31, RUFY2, NOTCH1, STAU2, PI4K2B, DPY19L3, DNAJB12, SMURF2, E2F3, RABGGTB, EPAS1, AP3S2, WDR13, SCML1, ATG4C, TGFBRAP1, TTC39C, GPR107, PLAC8, CSTPP1, CSGALNACT1, SPECC1, C19orf12, PIAS1, CDC73, TENT4A, ZNF718, SORBS2, SFT2D2, UBE3C, SAFB2, BUB1B, LPIN2, UGT3A2, SHTN1, UTP6, CDC6, CD109, ZNF277, INPP4A, RSRC1, GBF1, SUSD1, SLC16A4, CANX, COPB2, NCOR1, FBXO38, LLGL1, DMXL1, FBXL13, EIF3L, FBXW7, GMDS, DUS2, CWF19L1, SAMD8, CYC1, IL4R, MRPS25, THUMPD3, CACUL1, CUX1, GPSM2, DOCK7, IQGAP1, SMC1A, SUZ12, CCNB1IP1, TNPO2, KIFAP3, ZNF566, CDKN1B, NAPB, KNDC1, COG4, CYRIB, CKAP5, PDE4D, P4HA2, RAB11FIP3, TGFBR1, MAF1, WDFY1, DROSHA, EZH2, CD70, XPO4, ZNF687, EPS15L1, SMG7, NDUFA9, GLS2, SLC7A1, SYN3, TIMM17B, C8orf76, RBFOX1, SLC25A36, ZCCHC7, PTPN14, WDR33, DDHD1, SESN2, RPTOR, MAP2K1, FASN, GDAP2, SLC24A4, OSBPL5, PAPOLG, PRP4K, DCAF12, TOR1AIP2, RPS24, ZNF77, SLC41A1, HNRNPUL1, CTNND2, PTPRO, SIPA1L3, FOCAD, MOB1B, NUP58, ZSWIM5, RAPGEF6, ZNF652, PRRC2C, DCUN1D4, BTBD2, NCOA7, DENND4A, DCAF6, SLC6A9, HHIPL1, PSMD10, SLC39A7, YAF2, ANKRD28, BACE1, MED1, DR1, BLTP3A, LSM8, EPHB4, GYS2, CTDSPL2, ODAD2, ABHD10, GCH1, SLC1A5, SLC25A3, ACOX1, TMEM126B, GPRC5A, RRP15, ANKFN1, TRA2B, MTOR, PTGR1, FSD1L, SIN3A, USP9X, CEP162, CAV3, SLC19A2, SLC25A20, AHNAK, PCNX4, LCLAT1, GAGE1, CAMK2D, ARL6IP1, AP3M1, PIK3C3, NF2, ERBB2, RPL13A, ARRDC3, NFIL3, SKA2, RBM26, SUPT3H, EIF2S1, ABHD13, PXN, TBXAS1, MLXIP, DYRK3, WRN, DMAC1, ATXN10, C1orf21, PARP11, TCF19, SLC35A5, ARID1A, SORL1, MYO5A, SUPT6H, SLC16A6, OTUD4, SSR1, LCOR, MECP2, ZKSCAN1, PINX1, FBXO30, SREK1IP1, ZYG11B, PDZD2, IL1RAPL2, ZNF616, RPL4, MYOT, ZDHHC17, GPI, SMARCA4, EIF4G3, SLC41A2, QRICH1, CNOT1, SLC22A5, EEF1E1, TPTE2, NRDC, DMD, UGGT2, SYNE2, MRTFA, ZNF264, MAN2B2, RPL10A, PRPF39, ZNF333, MFRP, IGF2BP3, ZFYVE16, SETD2, FLNA, CSNK2A2, ZNRF1, LDLR, DBT, ZDHHC7, MRPL27, FHIP2A, GCFC2, MSH2, DESI2, OGDH, UTP18, PPP1R8, ARB2A, SYN1, ATL2, NR2F6, FBH1, SLC35A3, WWOX, PTBP2, RAI1, CDC42BPA, KLHL23, COL23A1, POLG, RABGAP1, ATP5F1C, MPP7, STARD4, ACAP2, ANTXR1, NEK9, AVL9, MSI2, HPSE2, POGK, EDEM2, CEP63, CACHD1, PVR, TEX15, SFMBT1, MCM2, NUP98, TCAIM, SNRNP70, TRIM16, GNAS, ASB3, PPP6R1, KDM1A, CRCP, RAD51B, TAB2, RAB22A, B4GALT4, CWF19L2, BDNF, RAB5A, HOXA5, INTS14, AQP11, NSUN6, RUVBL1, RNF144B

Column: pone.0002803.s001.xls-poly_A-Unnamed_14
Caption: human genome reference sequences (HG18) and were used for the following analyses (Table 1, **Table S1**)  Sequences(4.75 MB XLS)  Click here for additional data file
Genes (1358): S100A11, MTCL1, ESRP2, CCNT2, SCN8A, RABGGTB, EEF1E1, IFT52, SC5D, TPT1, NUP98, SPRYD3, ALG2, DVL2, RAD23B, BZW1, MEF2A, CELF1, RPS12, STK24, CYB5B, CDC25B, NFAT5, PDXK, CAV1, EIF3H, NDUFAF3, PDCD2, GART, ING1, N4BP2, ZNF397, DLGAP1, RYR1, NHLRC2, ZFR, DECR2, DDX52, JKAMP, SNX3, SYPL1, PDE4D, RHOB, DCP1A, MRPS34, TBC1D1, YRDC, TCERG1, RPRD2, ZNF574, GMEB2, TRIO, PGAP1, TMBIM6, AFAP1, IFT81, AKNA, CIAO2A, PYGL, MMGT1, TUBE1, USP37, CCNB2, CTDSPL2, NDUFS4, EMC2, ZNF529, NRF1, NSMF, KCNK1, COPS6, COXFA4, BLTP3A, TESK1, THAP2, TAF2, LSM14A, ZNF526, MED8, ATL1, HSPA14, GADD45A, ZCCHC14, TBC1D14, RACK1, DPP8, UTP6, IGF1R, CREG1, CAPZA2, ODC1, NSRP1, YME1L1, KIAA1217, TRIP12, GFPT1, LAPTM4B, CHCHD5, XRN2, NR1D2, EFCAB14, AGPAT5, SLC67A1, CDC27, DROSHA, PROSER1, MTRF1, CLIC4, CUL1, HNRNPA2B1, CCT4, RPS4X, MTUS1, ADAMTS6, GALNT2, RXYLT1, UTP15, JAK1, FMN2, SPTSSA, POLR2A, XPO1, LPIN1, NOP58, EIF3A, NAP1L4, EEF2, CASC3, UGGT2, ANKRD13C, GLB1, ZNF638, LIN7C, UBL3, ETNK1, DDX59, ITPK1, PFDN1, TUT4, PCF11, FOS, ABR, FMO5, ZBTB40, LAMC1, ABCC5, PCNX4, ADSL, RNF138, CYSTM1, TAF12, SRSF2, ANKRD11, PIKFYVE, RRAGC, COPB2, LRP1, NDUFS8, CSNK1G1, COPS7A, CMC2, TSEN2, VIRMA, PHYH, PEX13, RFC5, GIGYF2, BNC2, NAA38, KLHL13, TBC1D31, SLC30A9, ADK, SMNDC1, ANKRD28, SERPINB1, NDUFS1, SLC23A2, CGAS, KANK1, ADAR, RPN2, DDIT4, NLRP5, RIPK1, JPT2, DDR2, DUSP22, ANXA1, PPP3R1, CWC27, SLF1, CPEB2, DHRS2, RPS29, PDE8A, WWC2, DBNDD2, YWHAG, BRWD1, C8orf33, TARS1, PDSS2, MIB1, PCBP2, UQCRQ, KMO, LTV1, SCYL3, FPGT, RNF141, SENP5, EIF5A2, COQ10B, STT3A, RPN1, AGFG1, PUS7L, EXTL3, PHKB, CUL4A, WDR35, PROSER2, PRDX4, NRDC, RB1, PRPF8, RBM15, WDR33, GSTM3, GCFC2, ASCC3, JARID2, NUDCD1, OPTN, UST, CENPE, RPL28, EIF1AX, ARL8B, DVL3, AHR, MLX, PSMD14, SON, WASL, BICD1, GRIK5, DPP10, SEC23IP, CCN1, MCTP2, SLC35B4, KEAP1, MLEC, SEC23B, TSPAN9, SEC31A, TPD52, SERBP1, CSNK1G3, ZNHIT6, GAS1, OFD1, RASGRF1, VEGFA, TXNDC12, DCAF12, DHDDS, PCNA, MAMDC2, GTF2B, CEP350, ALG8, PRC1, GLO1, SP100, SSX2IP, UTP18, SPAG1, NEK2, SNRNP200, TDRD1, MCM3, CMPK1, ARFIP1, ARNT, IRF2BP2, ITPA, SUMF1, PJA2, BTF3L4, SGO2, MYBL2, LANCL1, NQO1, ABCC4, PHF3, ABI1, DSP, GOT2, UHMK1, SLC43A2, UGT2A1, CENPL, RAVER2, SNRPD1, SETX, NCBP1, ASH1L, TACC2, NCKAP1, NUP160, ZHX2, DICER1, PACSIN2, DDX21, ARL5B, POFUT1, PDCD6IP, AP3M1, ZNF576, ANKRD13A, OSMR, ZNF217, SNRNP48, VIM, NDRG3, PTPRM, MCFD2, TRIM65, ELOVL5, SRGAP1, JADE3, AFF2, RB1CC1, NLGN4Y, CPQ, CNNM2, SSR3, CDC50A, PTP4A1, ASPM, CLTA, TDG, C1orf74, TCIM, STAG1, MED24, INTU, PARP16, PRCC, ZMYM2, DDX49, PDP1, DNAJB4, DMXL2, RNF32, SKIL, ETAA1, VBP1, KIAA0040, SERINC5, SHOC2, BRAT1, CPS1, XPOT, ZBTB20, IPO8, FOXF2, THAP6, UBA6, XPO5, SLC7A11, ZNF445, EIF2S3, TRAF3, MAP1LC3B, BOD1L1, ZFAND3, TWF1, TBC1D15, ATAD1, SYNJ2BP, NFE2L2, TSPAN13, ATP9A, TBL1XR1, TMEM14C, ZNF81, IKZF5, CGRRF1, PTBP3, LMBR1, PPIF, PAWR, APAF1, QSER1, GNAO1, TMEM268, PANK3, OCIAD1, ANKMY2, SLC25A36, ZBTB10, LIMS1, DHX33, GNG12, NEDD9, OSBP2, PSMB6, REPIN1, ZFX, CFAP68, CCSER2, LRP6, ZNF622, CBX3, RGS16, POLR3C, DNAJC14, XRN1, SMG1, N4BP2L2, FBXL17, NIF3L1, MRPL17, ACP1, DHX15, EP400, FAM76B, HSPA9, YBEY, PPP2CB, KTN1, BEX3, SEC23A, DOCK7, EIF4G2, COLGALT1, AQR, WDR36, POGK, INTS10, MMS19, PABPC1, RNF115, PPP2R3C, TRA2B, SETD7, TSC22D2, RICTOR, ZFYVE26, COX11, COPA, BIRC2, PTGER3, NIPSNAP2, MICU1, NUP205, CLNS1A, RBM39, MCUR1, BBLN, GNB4, EML1, HNRNPU, NUP153, AZIN1, ARHGAP12, SLC16A4, ACTR2, MPZL1, TRIAP1, UBE2T, CD99L2, SCAF11, TIPARP, AMD1, ZNF12, CLTC, MCU, ASB3, BLM, SLCO3A1, PAPSS2, RNF126, MGAT4A, MFN2, PRKAR1A, RNF217, HNRNPUL1, GLG1, VPS13B, POLE2, MTCL2, NCOA7, SLC6A9, EIF3E, ARF1, SYNE1, NOTCH2, GBE1, SFXN2, HMGN5, MCCC1, BST1, LIFR, MCM7, MRPL47, MRPL13, KANSL2, NOLC1, GATAD2B, TMEM123, MTMR6, ZBTB14, ACOT9, TAF13, ADSS2, MAP3K4, ABHD10, TEAD1, HIKESHI, IL20RB, PHTF2, AMOTL1, FERRY3, NKTR, FARP2, SGK1, CSDE1, HP1BP3, CAPN7, ANTXR1, DIP2B, NOP10, CD164, UBR4, NTAQ1, PSMG1, SCP2, HSPA8, HAUS5, PNKD, CCT6A, USP33, RAB31, BHLHE40, GTF3C2, IRAK1, STRIP1, TIMM44, PRP4K, PDLIM5, CXCL2, SLC4A7, RASA1, MNT, HLCS, GAMT, ROCK2, MTRR, NUP50, FCHO2, B2M, TGOLN2, BPNT2, NLRP7, NCSTN, SMAP2, AP2M1, ZDHHC3, CALR, RAE1, PHTF1, SKP1, PCGF5, PSME4, GDE1, IPO5, AASDHPPT, SUCLG2, EHBP1, GOLGA1, RAB8B, SCYL1, SPAG17, ZZEF1, GOLPH3, RLF, LEMD3, DTL, TP53, LACTB, AHNAK, RFX5, TRNT1, CAST, DST, CCDC88A, FAR1, CTNNA1, AREL1, ATP5MJ, SFPQ, DPYSL2, SLC25A21, DERPC, SLC25A32, CAV2, ZNF644, RPL11, DNAJB1, PHF14, WWTR1, TGFBR1, RASGRP3, INTS15, KMT2C, VAT1, TAOK3, NSD3, PPP3CA, UBQLN1, ZNF264, DIS3, TSC22D1, TCP11L1, MIER1, ERRFI1, PTK2, TTLL12, IBTK, PGM1, SLC9D1, BACH1, ABLIM1, RASAL2, LDHB, NDUFS5, SUCLG1, BASP1, DELE1, PTPRU, ACSL4, ADAM10, KMT2E, APP, OTULIN, HSPH1, RUSC2, BAZ2B, TAX1BP1, TRAK2, DDIT3, CRIM1, RAB2A, MANEAL, ABCE1, XRCC5, CASD1, ELAC1, KIF5B, FAM193A, TES, PIAS1, FAAP100, SLC49A4, SUPT16H, POLR1F, ANKH, NAE1, AEBP2, MYO5A, HSPA4, ZZZ3, SEH1L, GHR, NUMB, SH3GLB1, PPP1CB, PPM1D, KIF3A, SKIC3, BTG3, SLC30A1, SLC7A5, CNIH1, SIX4, CARS1, NDUFAF2, IRS2, LTAP1, ENAH, NBN, WRN, DNAJC16, STARD7, ZMYND11, CHD1L, SLC66A3, TAB3, DHFR, DCBLD2, APEX1, APBB2, PIP5K1A, IFRD1, C1orf52, MRPL38, ASAP2, ZFP64, SLC30A7, LAMA5, PDCD6, PSMA7, CAPG, JMJD1C, CHCHD7, RAB10, GSKIP, RSBN1, UBE4B, ZBTB8A, GNB1, AGO2, TKT, CNOT4, TOMM70, CKAP2, FBXW11, SOD2, NPM1, PRRC2C, HYCC1, ZNF184, ZNHIT3, CCSAP, CBFA2T2, RNF11, TMED2, CSNK1A1, ST7, RPS6KA1, G2E3, TOP2B, CAMKMT, MYO1E, ZNF398, ANAPC16, RALY, CALU, NFKBIA, ESYT1, CBL, STAT5B, INTS8, TNKS2, RPL23A, TFG, ZXDB, DAG1, DNAJA3, TCEAL1, WDR25, VPS39, IPO9, ESD, MTPAP, CARMIL1, PAN3, SNX12, ERGIC2, PIP5K1B, FLVCR2, ACSL1, EIF4A1, SETD2, BCL6, DCUN1D4, MRPS25, CAND1, ZNF354B, ABITRAM, ATG4A, PAPOLG, MB21D2, USP34, RDH14, ECI1, GCLM, SREBF2, DNAJC15, ELP1, RNF19A, ACACA, LZTS2, HMMR, ZBTB11, CDC42BPA, CSTF1, DNAH9, ACER3, PPM1B, XPO4, EGFR, GRB2, ATP1B3, RRP1B, TMEM39A, EIF2AK4, DONSON, DMD, SCAP, LATS1, PICALM, EIF4E2, USP36, PFKP, PEX19, JMY, RAB5A, AP1G1, SLC35A5, AKAP1, MBP, CCDC59, MAPK1, NSD1, ANXA2, YARS2, RFWD3, ADCY3, MELK, TOR1AIP2, STT3B, NIN, CCDC51, WASHC4, ARL6IP1, MIS18BP1, SRPK1, ELAVL1, CD59, BIRC6, ARFIP2, ZBTB41, VMP1, LARP4, MYLK, MTOR, RAB14, BKGD, EIF4EBP2, CNMD, LRIG3, ZRANB3, RPL30, GTF3C3, RAD51C, KLHL27, NUDT21, AKT3, LRPPRC, NUP188, THOC5, PTER, SLC35F5, CTH, ZMPSTE24, SRSF10, SMYD3, CMTM6, COPZ1, SENP6, SF3B3, RBM28, MIF, PEA15, FNDC3B, THAP10, MGAT1, XPR1, KPNA5, IPO11, TSEN15, TBC1D10A, ARID5B, OLR1, CFHR4, SH3BGRL, ATRAID, IFITM1, CRTC3, TMX3, HENMT1, NUF2, MTO1, ANP32E, TIGAR, MSN, RTCA, RANBP9, APMAP, VAPA, NUDCD2, ADNP, GTF2H3, UNC5D, SMG7, SSBP1, ZNF451, FAM120A, ATP1A1, KLHL26, SCML2, USP3, DEPDC1, HPS5, ITPKB, UBA2, AFF4, BAIAP2L1, ARHGAP35, STK4, CD83, GNPDA2, ANO2, RPS6KA3, DAP3, DERL1, PNPLA4, WSB2, PSD3, NARS1, UBP1, CIITA, MOB1B, PIK3R4, VPS13C, NUCB2, LSM11, RO60, REXO2, RBBP5, CDC23, ARHGAP5, ANO6, SLC38A1, FOXP2, DGUOK, EDEM3, RHOA, NMNAT3, TMEM131L, PPARA, RALGAPA1, NFE2L3, ATP5F1B, CSRNP2, TBK1, CEBPG, AKAP8, ASXL1, GNAI1, RPL13A, LCLAT1, PPWD1, LPP, FAM199X, TRAF4, COPRS, NUP93, STX17, BRCA1, RBKS, SLC38A2, PHACTR2, STARD3NL, FOXO1, NUCKS1, USP16, SNX4, WDR26, FNDC3A, MICOS13, RNF130, NDC80, TXNIP, MEX3C, ITGB1, HSPA4L, HSPG2, NEDD4L, BRCA2, ACSL3, SH3BP5, RTKN2, TRIM44, UBE2G1, BMP2, UBE2D2, GDF15, TSPAN3, TMEM164, BCL7B, RIOX2, WDR48, ARHGEF12, RRM1, COPG1, CLASP2, NPAT, RPL39L, MRPS6, VPS4B, CENPK, SRXN1, NDUFB2, MIS12, COPB1, FASTKD4, MRPL23, ALDH18A1, FMNL1, SLC39A14, WDSUB1, WDFY3, MRTFB, GNA13, SRRM2, TRIM23, FERMT2, SNX16, PDCD11, STEAP3, DCTN1, HNRNPA0, MYO1C, WAC, PPP1R3C, GNPNAT1, CRY2, HTATIP2, CARM1, GJB3, AGPS, MYCBP2, MOCOS, CHST8, RCC1, ARID4B, SGCD, FOXN2, ETF1, DAAM1, PARD3, RASSF1, FAM217B, ZNF410, CACUL1, CDKN1B, TMSB10, SERPINH1, RPS24, CPNE8, CHD9, PRKACB, EED, USP1, ZNF639, PIP4K2C, MCMBP, PLXNB2, SERTAD4, FARP1, CHRAC1, ETV5, UBE2J1, BACE2, FAM107B, STIL, PCBD1, EXOC4, TPR, CSNK2A1, RNASEH2A, CANX, MAP4K4, XPO6, NT5C2, EIF4A3, NAA25, RPS3A, TFRC, OSBPL8, PAICS, LRRC4C, ST6GALNAC3, MED13, KDM4A, IL17RD, TXNRD1, FAF2, GABPA, GPX4, RIN2, IMPA1, RPL37A, SPTLC2, RNF103, ITPR1, DHX29, ZNF140, CNOT1, KANSL1, SDHAF4, PRKAA1, ABHD4, EPB41L5, SLC35D1, TBCE, SLC35F6, SLC35G2, CCDC178, GPR37, ROR1, SREK1IP1, ANKRD17, SRSF3, FOXJ3, CAPRIN1, LRP12, CBX1, KLHL24, SMAD2, DDX17, SLC39A6, ZNF77, MAP4K5, PRKAA2, IPO13, CEP76, SLC44A5, ARHGAP29, ALG6, TMEM106B, ZMYM1, THAP9, PHAX, TOP2A, SACS, WNK1, MXI1, SMARCC2, UCHL3, CTCF, RHOBTB3, PRKCA, CHD1, SP4, RBM4, CAT, TRAPPC10, ANLN, NF1, RPL3, PALLD, UNC5B, FASN, CGGBP1, SEC63, RAB21, ACADM, DENND5A, GAA, LNPK, PEX14, CNST, GIPC1, MYOM1, PIK3CB, APLP2, ASB7, PSMA5, LBR, LPGAT1, FEM1C, RAB18, RCN2, ADAMTS20, NRIP1, IDE, TRIM33, HMG20A, STAU1, RHOT2, DDX24, MDGA2, SERINC1, IMMP1L, PTPN1, AGGF1, MYH7, BLTP2, RUNDC1, AP3D1, ATP6V1H, ZNF507, CKAP5, RAB32, PLEKHA8, SUB1, BBOF1, METTL9, BABAM2, SREK1, OPA1, LEMD2, DNAJC21, TRIM28, HUWE1, YWHAZ, CDC42EP3, PSKH1, SLC17A5, LAMA3, ZC3H12A, FBXL5, AMIGO2, ERBIN, SECISBP2, RANBP2, STX5, DEPDC1B, CASP8AP2, KMT2A, ARHGAP18, SLC12A8, LMAN1, B4GALT1, CILK1, FANCI, PDS5A, CLASP1, OTOF, MOB3B, TIPRL, COPS3, NAA10, SH3D19, CSE1L, SGCE, ZNF700, ZNF280D, SERTAD3, CD109, ESCO2, RPL27A, WIPF1, ZMYM6, IMPA2, SPATS2, YTHDC2, NPC1, DAB2, ATP2A2, TXNDC5, NFATC3, PRKN, TTC3, KHDRBS1, EZH1, PSMD5, KPNA4, PEX11G, INTS7, MBOAT2, EDEM2, ZBTB21, APC, CDS2, RFX7, BTBD7, LAGE3, CWF19L1, ATP5F1C, TRAPPC8, MAP4, ACAD10, SKA3, TM4SF1, DGCR2, RAB27A, RGS6, PIGA, TMEM65, TM9SF3, ZNF136, XBP1, WDR83OS, MED1, DOCK9, KLF6, DOLK, RARS2, ZWILCH, SYN3, ATMIN, ZDHHC6, MAPKAP1, ZNF236, FANCG, PDE10A, WIPI2, TXNL4A, SEC22A, UBE3C, SLC18A2, FKBP10, SBF2, SYTL2, GOLGA5, DUSP1, TRIB3, DEGS1, ZNF318, CLIC2, PHF6, MN1, EMD, SLC2A1, NUP155, RBX1, NIPBL, PLS3, MET, ABCF2, QRICH1, COG3, NCBP2, PDE3A, SLF2, SLC39A8, NDUFC2, PIGN, RBM33, KDM1A, MORF4L2, UBE2F, BOD1, MDM4, MORC3, UBE2A, SPCS1, MRPL3, RWDD2A
